Paper: PMC7290849
Gene lists read by software from the paper's tables and supplementary files (Rummagene). Names were converted to human gene symbols, whatever the organism studied; row order is not kept.

Column: cells-09-01311.nxml--Gene_Name
Caption: sequence between human and mouse homologs, we reduced our dataset to 18 candidate proteins (**Table 1**)  Human proteins presenting a high level of similarity with their mouse homologs. Retained human proteins for their high level of identity (minimum 80%) between mouse and human proteins after in silico amino acid sequence alignment. Listed proteins correspond to protein clusters or individual proteins. The peptide column indicates the number of peptides identified by MS analysis. MW: molecular weight; identity indicates the percentage of common amino acid sequences between human and mouseTGFB1TGFBISERPINA3SERPINC1C6CFBFN1NID1THBS1VWFCALUCPSPARCTTRAPLP2FSTL1MAN2A1SERPINA4
Genes (18): MAN2A1 TTR NID1 SERPINA3 FN1 CALU VWF THBS1 SERPINC1 TGFB1 CP APLP2 C6 TGFBI SPARC FSTL1 CFB SERPINA4
